Paper: PMC12796328
Source: Rummagene, which extracts columns of genes from supplementary tables. Genes are given as human symbols even where the study used another organism, and not in the table's order.

Column: 41467_2025_Article_64880.nxml-Table_3-Gene_VEP
Genes (6): ELAVL2, INPP5A, LRP1, NGF, PHACTR1, TLX3

Column: 41467_2025_64880_MOESM3_ESM.xlsx-S3a-Unnamed_16
Genes (102): ADD1, ANO2, APLF, ASTN2, ATOX1, C3orf38, CACNA1A, CALCA, CALCB, CCDC88C, CFDP1, CREB3, CSF1R, CSTPP1, CTBP2, DENND5A, DNAJA3, ELAVL2, EPHA5, EYA2, FAM174B, FHAD1, FHL5, HOXB6, HPSE2, HTRA1, INPP5A, INPP5B, IPO8, IQCK, IRAG1, ITGA1, ITGB5, KCNIP1, LMO1, LMX1B, LRCH1, LRFN5, LRP1, MAD1L1, MAML1, MAPKAPK2, MEF2D, MGAT4C, MLLT10, MPPED2, MRE11, MRGPRE, MRPL30, MYO3B, NAB2, NGF, NRTN, NSD1, NTRK1, PDZRN4, PHACTR1, PHB1, PLCE1, PPCS, PRDM16, RAET1G, RALGAPA1, RBFOX1, RBM20, REST, RIPOR1, RNF213, RPS6KA5, RSPH6A, RUNX1, SERPINA1, SKI, SLC24A3, SLC25A21, SLC44A4, SLC7A6, SLX4IP, SRFBP1, ST3GAL3, SUGCT, SV2A, TBC1D16, TBC1D32, TBL2, TGFBR3, TJP2, TLX3, TMEM131, TMEM51, TNNI3K, TTLL5, TUBG2, UTP11, WAC, WDR12, YAP1, ZEB2, ZMYND8, ZNF408, ZNF462, ZNF652

Column: 41467_2025_64880_MOESM3_ESM.xlsx-S4-Unnamed_1
Genes (50): ADD1, ASTN2, CACNA1A, CALCB, CARF, CORO7, CSF1R, DGKZ, ELAVL2, EPHA5, FAM174B, FHL5, HOXB3, HPSE2, HTRA1, INPP5A, INPP5B, IQCK, ITGA1, ITGB5, KCNIP1, KCNK5, LRCH1, LRP1, LRRK2, MEF2D, MPPED2, MRE11, MRGPRE, MYO3B, NSD1, PHACTR1, PLCE1, PRDM16, RBM20, RIPOR1, RPS6KA5, SF3B4, SLC24A3, SLX4IP, ST3GAL3, TBC1D16, TEF, TGFBR3, TJP2, TMEM51, YAP1, ZEB2, ZMYND8, ZNF462

Column: 41467_2025_64880_MOESM3_ESM.xlsx-S4-Unnamed_14
Genes (236): ACD, ACP2, ADAMTSL4, ADD1, ADRA2C, AKIRIN1, ANXA9, APH1A, APLF, ARFGAP2, ARHGAP1, ARMS2, ARTN, ATF6B, ATP6V0B, ATP6V0D1, BBS5, BIRC2, BMP8A, BMPR2, BTBD16, C16orf86, C1QTNF4, C4B, CA9, CACNA1A, CANX, CARF, CARMIL2, CCDC107, CCDC24, CCND2, CD72, CDC42SE1, CDK5RAP3, CMTM3, CNNM1, COMMD7, CREB3, CSTPP1, CTRL, CTSS, CYB5R3, CYP2C8, CYP2C9, DDB2, DDR1, DPEP2, DPEP3, DUS2, DUS3L, DYRK3, ECM1, ELMO3, ENKD1, ERICH2, EYA2, F2, FAAP20, FAM117B, FAM174B, FERRY3, FHAD1, FHL3, FHOD1, FNBP4, FOXG1, FXN, GAD1, GBA2, GFOD1, GFOD2, GLP1R, GNB5, GOLPH3L, GPR83, GPRC5B, GRK4, HINT2, HLA-B, HLA-DOB, HLA-DQA1, HLA-DQA2, HLA-DQB1, HLA-DQB2, HLA-DRB5, HMGXB3, HORMAD1, HOXB2, HOXB3, HOXB5, HOXB6, HOXB7, HPSE2, HSD11B2, HSPA1A, HSPA1L, HTR2A, HTRA1, HTT, ICA1L, IFI27L2, INPP5A, INPP5B, IPO13, IQCK, ITGA1, ITGB5, ITPK1, JCAD, KCNA4, KCNE2, KCNK5, KCTD19, KLF9, KNOP1, LCAT, LMO1, LRP1, LRP4, LRRC36, LRRK2, LY6G5C, LYSMD1, LYVE1, MACF1, MAD1L1, MADD, MAMDC2, MAML1, MATCAP1, MGAT4B, MLLT10, MRE11, MRGPRE, MRM2, MRPL10, MRPS21, MRPS6, MTF1, MYO3B, NBEAL1, NCR3, NDUFS5, NES, NEU1, NFATC3, NGF, NOC3L, NOL4L, NOP14, NPR2, NR1H3, NUCKS1, ONECUT1, OXCT2, PABPC4, PACSIN3, PARD6A, PDCD4, PHACTR1, PLA2G15, PLCE1, PLEKHA1, PNPO, POLDIP3, POU5F1, PPT2, PRMT7, PRR15L, PRRT1, PSKH1, PSMB10, PSORS1C2, RANBP10, RAPSN, RBM20, RGP1, RIC3, RIMS1, RIPOR1, RNF213, RRP7A, RUNX3, SEMA6C, SERHL2, SF3A3, SGSH, SH3BP2, SKAP1, SKIC2, SLC12A4, SLC24A3, SLC2A13, SLC5A3, SLC75A1, SLC7A6, SLC7A6OS, SLX4IP, SMC5, SMPD3, SNCAIP, SP5, SPAG8, ST3GAL3, SVIL, TARS2, TBC1D12, TBC1D16, TBC1D9B, TGFBR2, TIGAR, TIGD6, TJP2, TLN1, TM9SF4, TMC5, TMEM51, TMEM8B, TPM2, TPPP3, TSNAXIP1, TSPAN2, UBE2E2, UFL1, UMPS, UTP11, VPS35L, WDR12, YAP1, ZCCHC14, ZDHHC1, ZEB2, ZFP90, ZNF408, ZNF462

Column: 41467_2025_64880_MOESM3_ESM.xlsx-S4-Unnamed_15
Genes (237): ACD, ACP2, ADAMTSL4, ADD1, ADRA2C, AKIRIN1, ANXA9, APH1A, APLF, ARFGAP2, ARHGAP1, ARMS2, ARTN, ATF6B, ATP6V0B, ATP6V0D1, BBS5, BIRC2, BMP8A, BMPR2, BTBD16, C16orf86, C1QTNF4, C4B, CA9, CACNA1A, CANX, CARF, CARMIL2, CCDC107, CCDC24, CCND2, CD72, CDC42SE1, CDK5RAP3, CMTM3, CNNM1, COMMD7, CREB3, CSTPP1, CTRL, CTSS, CYB5R3, CYP2C8, CYP2C9, DDB2, DDR1, DPEP2, DPEP3, DUS2, DUS3L, DYRK3, ECM1, ELMO3, ENKD1, ERICH2, EYA2, F2, FAAP20, FAM117B, FAM174B, FERRY3, FHAD1, FHL3, FHOD1, FNBP4, FOXG1, FXN, GAD1, GBA2, GFOD1, GFOD2, GLP1R, GNB5, GOLPH3L, GPR83, GPRC5B, GRK4, HINT2, HLA-B, HLA-DOB, HLA-DQA1, HLA-DQA2, HLA-DQB1, HLA-DQB2, HLA-DRB5, HMGXB3, HORMAD1, HOXB2, HOXB3, HOXB5, HOXB6, HOXB7, HPSE2, HSD11B2, HSPA1A, HSPA1L, HTR2A, HTRA1, HTT, ICA1L, IFI27L2, INPP5A, INPP5B, IPO13, IQCK, ITGA1, ITGB5, ITPK1, JCAD, KCNA4, KCNE2, KCNK5, KCTD19, KLF9, KNOP1, LCAT, LMO1, LRP1, LRP4, LRRC36, LRRK2, LY6G5C, LYSMD1, LYVE1, MACF1, MAD1L1, MADD, MAMDC2, MAML1, MATCAP1, MGAT4B, MLLT10, MRE11, MRGPRE, MRM2, MRPL10, MRPS21, MRPS6, MTF1, MYO3B, NBEAL1, NCR3, NDUFS5, NES, NEU1, NFATC3, NGF, NOC3L, NOL4L, NOP14, NPR2, NR1H3, NUCKS1, ONECUT1, OXCT2, PABPC4, PACSIN3, PARD6A, PDCD4, PHACTR1, PLA2G15, PLCE1, PLEKHA1, PNPO, POLDIP3, POU5F1, PPT2, PRMT7, PRR15L, PRRT1, PSKH1, PSMB10, PSORS1C2, RANBP10, RAPSN, RBM20, RGP1, RIC3, RIMS1, RIPOR1, RNF213, RRP7A, RUNX3, SEMA6C, SERHL2, SF3A3, SGSH, SH3BP2, SKAP1, SKIC2, SLC12A4, SLC24A3, SLC2A13, SLC5A3, SLC75A1, SLC7A6, SLC7A6OS, SLX4IP, SMC5, SMPD3, SNCAIP, SP5, SPAG8, ST3GAL3, SVIL, TARS2, TBC1D12, TBC1D16, TBC1D7, TBC1D9B, TGFBR2, TIGAR, TIGD6, TJP2, TLN1, TM9SF4, TMC5, TMEM51, TMEM8B, TPM2, TPPP3, TSNAXIP1, TSPAN2, UBE2E2, UFL1, UMPS, UTP11, VPS35L, WDR12, YAP1, ZCCHC14, ZDHHC1, ZEB2, ZFP90, ZNF408, ZNF462

Column: 41467_2025_64880_MOESM3_ESM.xlsx-S5-Unnamed_1
Genes (36): ASTN2, BAZ1B, CALCB, CARF, CORO7, CSF1R, DGKZ, FHL5, HTRA1, IFT43, INPP5A, INPP5B, INSM2, IPO8, ITGA1, ITGB5, KATNA1, LRP1, MEF2D, MGAT4C, MRGPRE, NSD1, PLCE1, RPS6KA5, SF3B4, SLC24A3, ST3GAL3, SYMPK, TBC1D16, TEF, TGFBR3, TJP2, TUBG2, YAP1, ZMYND8, ZNF462

Column: 41467_2025_64880_MOESM3_ESM.xlsx-S5-Unnamed_11
Genes (114): ACKR5, ACTG1, ACYP1, AKIP1, ANKRD36C, ARHGAP9, ARHGEF11, ASTL, ATP23, BOD1L2, BOLA1, BTBD16, CALCA, CAPRIN2, CARF, CARS2, CASQ2, CBR1, CCDC137, CCDC18, CCDC30, CENPM, CLIC6, COASY, CORO7, CTBP2, CYP2W1, DENND5A, DGKA, DNAJA3, DOP1B, ENDOV, EP300, ERICH3, F2, FHL5, FUT6, GART, GNA12, HGS, HMGXB3, IFT38, INPP5A, IRAG1, ITGA1, ITGA7, IYD, LATS1, LRP4, MACF1, MAD1L1, MEIOSIN, MLH3, MLXIPL, MMP9, MRGPRE, MRPL12, MTMR11, MYO1A, NAXD, NEK9, NFKBIL1, NGF, NRTN, NSD1, NTRK1, OR13J1, PCMT1, PGR, PLCE1, PPIC, PRRC2A, PVALEF, RAD23B, RAET1E, RALGAPA1, RASSF9, REST, RNF213, RPTOR, RUNX1, SBF2, SEC23B, SERPINA1, SETD4, SKIC2, SLC12A5, SLC25A10, SLC26A11, SON, ST8SIA3, SUN1, TAC3, TACC2, TCF20, TMEM8B, TNXB, TRIM66, TRPM3, TSPAN10, TTC3, TTLL5, TTYH3, TUBG2, UBN1, UMPS, WDR12, YLPM1, ZBTB39, ZC2HC1C, ZC3H12D, ZNF334, ZNF462, ZNF654

Column: 41467_2025_64880_MOESM3_ESM.xlsx-S5-Unnamed_18
Genes (344): ABHD16A, ACKR5, ACO2, ACP2, ACTG1, ACYP1, ADAP1, ADRA2B, AGER, AKIP1, AMZ1, ANKRD36C, APOM, ARHGAP1, ARHGAP9, ARHGEF39, ARID5A, ARL16, ARMS2, ASTL, ATF6B, ATP23, ATP6V0A1, B4GALNT1, BAG6, BCAR3, BCL7B, BLOC1S1, BMP8A, BMPR2, BOLA1, BRMS1L, BTBD16, C11orf16, C16orf96, C1QTNF4, C3orf38, C4B, CA9, CAPRIN2, CARD14, CARF, CARS2, CASQ2, CBR1, CCDC107, CCDC134, CCDC137, CCDC18, CCDC30, CCR10, CD63, CDIP1, CENPM, CEP131, CGGBP1, CHADL, CHLSN, CIAO1, CIMIP2B, CLIC6, CNTNAP1, COASY, COQ10A, CORO7, COX19, CREB3, CSDC2, CSTPP1, CTDSP2, CTSS, CYB5R2, CYP21A2, CYP27B1, CYP2C8, CYP2C9, CYP2D6, CYP2W1, DCTN2, DDB2, DENND5A, DESI1, DGKA, DLST, DMPK, DMWD, DNAJA3, DNAJC28, DNTTIP1, DOP1B, DR1, DTD1, DUS3L, DUSP2, EEF1AKMT3, EGFL8, EIF2B2, ENDOV, EP300, EZH1, F2, FAHD2A, FAM117B, FGFR4, FKBP10, FNBP1L, FOXA3, FSCN2, GART, GBA2, GINM1, GNA12, GPAT2, H2BC18, H4C14, HGS, HINT2, HLA-B, HLA-DOB, HLA-DQA1, HLA-DQA2, HLA-DQB1, HLA-DQB2, HLA-DRB5, HMGXB3, HMOX2, HRCT1, HSD17B1, HSPA1A, HSPA1B, HSPB9, HTR1F, ICA1L, IFI27L2, IFNAR2, IFNGR2, IFT38, ING1, IPO8, ITGA1, ITGA7, ITGB5, ITPRIPL1, ITSN1, IYD, KATNA1, KCNIP3, L3MBTL2, LATS1, LMAN2, LMAN2L, LMTK1, LOC124904411, LOC128966744, LRP11, LRP4, LRRC71, LST1, LY6G5B, LY6G5C, LY6G6C, MACF1, MAD1L1, MADD, MARCHF9, MARS1, MBD6, MDK, MEI1, METTL1, MGAT4C, MGRN1, MLH3, MLXIPL, MMP9, MPIG6B, MRGPRE, MRM2, MRPL12, MTMR11, MUC21, MXD3, MYO1A, NAA60, NAB2, NAGA, NAXD, NBEAL1, NBPF19, NCR3, NDUFA6, NDUFAF8, NEK9, NEMP1, NES, NEU1, NEURL3, NGF, NMRAL1, NOC3L, NOTCH4, NPLOC4, NPR2, NR1H3, NRIP3, NUP43, OTUD7B, OXCT2, OXLD1, PABPC4, PACSIN3, PAM16, PAPPA, PCMT1, PDE6G, PGF, PGR, PHETA2, PIGP, PLCE1, PLEKHH3, PLTP, PMM1, POLR3H, POU5F1, PPIC, PPIL4, PRDM6, PRELID1, PRKAR1B, PROM2, PSMC3IP, PSORS1C1, PSORS1C2, PVALEF, PYM1, QPCTL, RAB24, RAET1E, RAET1G, RALGAPA1, RANGAP1, RAPSN, RASSF9, RBBP9, RDH16, RDH5, REST, RETREG3, RGP1, RIMKLA, RNF213, ROGDI, RPRD2, RPS26, RPS6KL1, SBF2, SCUBE2, SDR9C7, SEPTIN12, SEPTIN3, SETD4, SGSH, SHISA8, SLC12A5, SLC25A10, SLC25A17, SLC26A11, SMDT1, SMIM45, SNU13, SNX2, SNX21, SNX24, SPAG8, SREBF2, ST13, ST8SIA3, STARD7, STAT6, STK33, SUN1, SUOX, SV2A, SYMPK, SYS1, TAB2, TAC3, TACC2, TAP2, TBC1D12, TBL2, TCF19, TCF20, TEF, TIGD6, TIMELESS, TLN1, TMED10, TMED5, TMEM127, TMEM41B, TMEM50B, TMEM8B, TMEM9B, TMT1B, TNFRSF13C, TPM2, TRAP1, TRIM50, TRIM66, TSFM, TSPAN10, TSPAN11, TTC3, TUBG1, TUBG2, UBN1, UFL1, ULBP2, UMPS, VANGL1, VARS2, VASN, VAT1, VPS45, WBP2NL, WDR12, WDR45B, WFDC3, WHR1, WNK4, XPNPEP3, YBX1, ZC2HC1C, ZC3H12D, ZC3H7B, ZMYND12, ZNF408, ZNF462, ZNF500, ZNF514, ZNF597, ZNF654

Column: 41467_2025_64880_MOESM3_ESM.xlsx-S5-Unnamed_19
Genes (343): ABHD16A, ACKR5, ACO2, ACP2, ACTG1, ACYP1, ADAP1, ADRA2B, AGER, AKIP1, AMZ1, ANKRD36C, APOM, ARHGAP1, ARHGAP9, ARHGEF39, ARID5A, ARL16, ARMS2, ASTL, ATF6B, ATP23, ATP6V0A1, B4GALNT1, BAG6, BCAR3, BCL7B, BLOC1S1, BMP8A, BMPR2, BOLA1, BRMS1L, BTBD16, C11orf16, C16orf96, C1QTNF4, C3orf38, C4B, CA9, CAPRIN2, CARD14, CARF, CARS2, CASQ2, CBR1, CCDC107, CCDC134, CCDC137, CCDC18, CCDC30, CCR10, CD63, CDIP1, CENPM, CEP131, CGGBP1, CHADL, CHLSN, CIAO1, CIMIP2B, CLIC6, CNTNAP1, COASY, COQ10A, CORO7, COX19, CREB3, CSDC2, CSTPP1, CTDSP2, CTSS, CYB5R2, CYP21A2, CYP27B1, CYP2C8, CYP2C9, CYP2D6, CYP2D7, CYP2W1, DCTN2, DDB2, DENND5A, DESI1, DGKA, DLST, DMPK, DMWD, DNAJA3, DNAJC28, DNTTIP1, DOP1B, DR1, DTD1, DUS3L, DUSP2, EEF1AKMT3, EGFL8, EIF2B2, ENDOV, EP300, EZH1, F2, FAHD2A, FAM117B, FGFR4, FKBP10, FNBP1L, FOXA3, FSCN2, GART, GBA2, GINM1, GNA12, GPAT2, H2BC18, H4C14, HGS, HINT2, HLA-B, HLA-DOB, HLA-DQA1, HLA-DQA2, HLA-DQB1, HLA-DQB2, HLA-DRB5, HMGXB3, HMOX2, HRCT1, HSD17B1, HSPA1A, HSPA1B, HSPB9, HTR1F, ICA1L, IFI27L2, IFNAR2, IFNGR2, IFT38, ING1, IPO8, ITGA1, ITGA7, ITGB5, ITPRIPL1, ITSN1, IYD, KATNA1, KCNIP3, L3MBTL2, LATS1, LMAN2, LMAN2L, LMTK1, LRP11, LRP4, LRRC71, LST1, LY6G5B, LY6G5C, LY6G6C, MACF1, MAD1L1, MADD, MARCHF9, MARS1, MBD6, MDK, MEI1, METTL1, MGAT4C, MGRN1, MLH3, MLXIPL, MMP9, MPIG6B, MRGPRE, MRM2, MRPL12, MTMR11, MUC21, MXD3, MYO1A, NAA60, NAB2, NAGA, NAXD, NBEAL1, NBPF19, NCR3, NDUFA6, NDUFAF8, NEK9, NEMP1, NES, NEU1, NEURL3, NGF, NMRAL1, NOC3L, NOTCH4, NPLOC4, NPR2, NR1H3, NRIP3, NUP43, OTUD7B, OXCT2, OXLD1, PABPC4, PACSIN3, PAM16, PAPPA, PCMT1, PDE6G, PGF, PGR, PHETA2, PIGP, PLCE1, PLEKHH3, PLTP, PMM1, POLR3H, POU5F1, PPIC, PPIL4, PRDM6, PRELID1, PRKAR1B, PROM2, PSMC3IP, PSORS1C1, PSORS1C2, PVALEF, PYM1, QPCTL, RAB24, RAET1E, RAET1G, RALGAPA1, RANGAP1, RAPSN, RASSF9, RBBP9, RDH16, RDH5, REST, RETREG3, RGP1, RIMKLA, RNF213, ROGDI, RPRD2, RPS26, RPS6KL1, SBF2, SCUBE2, SDR9C7, SEPTIN12, SEPTIN3, SETD4, SGSH, SHISA8, SLC12A5, SLC25A10, SLC25A17, SLC26A11, SMDT1, SMIM45, SNU13, SNX2, SNX21, SNX24, SPAG8, SREBF2, ST13, ST8SIA3, STARD7, STAT6, STK33, SUN1, SUOX, SV2A, SYMPK, SYS1, TAB2, TAC3, TACC2, TAP2, TBC1D12, TBL2, TCF19, TCF20, TEF, TIGD6, TIMELESS, TLN1, TMED10, TMED5, TMEM127, TMEM41B, TMEM50B, TMEM8B, TMEM9B, TMT1B, TNFRSF13C, TPM2, TRAP1, TRIM50, TRIM66, TSFM, TSPAN10, TSPAN11, TTC3, TUBG1, TUBG2, UBN1, UFL1, ULBP2, UMPS, VANGL1, VARS2, VASN, VAT1, VPS45, WBP2NL, WDR12, WDR45B, WFDC3, WHR1, WNK4, XPNPEP3, YBX1, ZC2HC1C, ZC3H12D, ZC3H7B, ZMYND12, ZNF408, ZNF462, ZNF500, ZNF514, ZNF597, ZNF654

Column: 41467_2025_64880_MOESM3_ESM.xlsx-S6-Unnamed_6
Genes (73): ADAMTSL4, ADD1, ARHGAP1, ASTN2, C3orf38, CALCB, CFDP1, COL4A1, CORO7, CSTPP1, CTBP2, DENND5A, DTL, ELAVL2, ELFN1, EP300, EPHA5, EYA2, FGF6, GATA3, HOXB6, HTR2A, HTRA1, IER3, INPP5B, IQCK, IRAG1, ITPK1, JAG1, KCNE2, LMO1, LMX1B, LRP1, LRRK2, MAD1L1, MEF2D, MLLT10, MPPED2, MRPS6, NAB2, NEU1, NGF, NOL4L, NRTN, NSD1, PHACTR1, PHB1, PLCE1, POU3F1, PRDM16, PRKD1, PRL, RBBP8, RIMS1, RUNX3, SAYSD1, SERPINA1, SLC24A3, SLC25A21, SRFBP1, SUGCT, SYMPK, TBL2, TGFBR3, TLX3, TMEM131, TRPM8, TSPAN2, TUBG2, UTP11, WAC, ZCCHC7, ZMYND8

Column: 41467_2025_64880_MOESM3_ESM.xlsx-S8-Unnamed_7
Genes (30): ACYP1, CARF, CASQ2, CCDC137, CCDC30, CENPM, CTBP2, DENND5A, EP300, F2, GNA12, IRAG1, LRP4, MACF1, MLH3, NFKBIL1, NGF, NSD1, PLCE1, PPIC, PRRC2A, REST, SERPINA1, SKIC2, SUN1, TCF20, TNXB, TSPAN10, WDR12, ZC3H12D

Column: 41467_2025_64880_MOESM3_ESM.xlsx-S9-Unnamed_7
Genes (40): ADAMTSL4, APLF, ARHGAP1, ARMS2, ASTN2, COL4A1, CSTPP1, CTCF, EHMT2, ELAVL2, FBXO48, FGF6, HOXB3, HOXB6, HTRA1, INPP5B, IRAG1, KCNE2, KCNK5, LMO1, LRP1, MAD1L1, MLLT10, MRGPRE, MRPS6, NEU1, PHACTR1, PHB1, PLCE1, POU3F1, PRKD1, RBM20, RIPOR1, RUNX3, SAYSD1, SERPINA1, SLC24A3, SLX4IP, TGFBR3, ZCCHC14
